Paper: PMC13753864
Gene lists read by software from the paper's tables and supplementary files (Rummagene). Names were converted to human gene symbols, whatever the organism studied; row order is not kept.

Column: v1.xml-Table_I-Gene
Genes (14): ARID1A, BAP1, BRAF, CDKN2A, CTNNB1, FGFR1, IDH1, IDH2, KRAS, NRAS, POLE, SMAD4, TERT, TP53
